Source: Rummagene, which extracts columns of genes from supplementary tables. Genes are given as human symbols even where the study used another organism, and not in the table's order.

Genes (25): FGF6, COL18A1, CYP2B6, FECH, CHRNG, HDAC7, PTGS1, PTH1R, CD83, RB1, TNNC2, AVPR2, UBASH3B, CRMP1, PAPOLA, EP300, DDB1, TRPM2, NR4A1, COL1A1, P2RX7, C5, PLAUR, NUBPL, KCNA6
Column: 41408_2021_442_MOESM8_ESM.xlsx-Tabelle1-Table_S8_Genes_selectively_mutated_in_MSG1_that_were_found_to_be_associated_with_an
Caption: Table S8

Genes (13): MUSK, INSR, NTRK1, EPHA3, TEK, FGFR1, FGFR3, FLT4, EPHB1, NTRK3, AXL, EPHB4, ROS1
Column: 41408_2021_442_MOESM5_ESM.xlsx-Genemapping_RTKs-Table_S4_A_RTKs_in_blue_affected_by_a_mutation_following_the_analysis_with_the_Phyton-Script_Genemapping_and_literature_search
Caption: the above-mentioned categories, according to their mutation profile (Fig. 1A, B and Supplementary Table **S5 A**)  Table S4 A-C

Genes (15): EPHA3, AXL, MUSK, FLT4, ROS1, FGFR3, EPHB4, ERBB2, TEK, EPHB1, NTRK1, ERBB4, NTRK3, FGFR1, INSR
Column: 41408_2021_442_MOESM5_ESM.xlsx-Genemapping_RTKs-Unnamed_1; 41408_2021_442_MOESM5_ESM.xlsx-Genemapping_RTKs-Unnamed_2; 41408_2021_442_MOESM5_ESM.xlsx-Genemapping_RTKs-Unnamed_186
Caption: the above-mentioned categories, according to their mutation profile (Fig. 1A, B and Supplementary Table **S5 A**)  Table S4 A-C

Genes (5): EPHB1, FGFR3, EPHB4, ERBB2, TEK
Column: 41408_2021_442_MOESM5_ESM.xlsx-Genemapping_RTKs-Unnamed_5
Caption: the above-mentioned categories, according to their mutation profile (Fig. 1A, B and Supplementary Table **S5 A**)  Table S4 A-C

Genes (145): CNTN6, COL6A6, COL6A3, COL18A1, ITGAM, AGRN, TNXB, MUC21, LAMB2, ITGB8, NECTIN2, CDH22, CD96, CELSR2, EGFLAM, ESAM, SLC3A2, ADAMTS3, ITGA5, CYTH1, PCDH8, COL4A6, ITGB5, CSPG4, PCDH18, LAMA4, DOCK10, MUC22, ADAMTS13, COL15A1, EGFL7, CLP1, COLEC10, COL25A1, ICAM4, GPR78, CDH6, NID2, CLDN17, NCAN, ADAM32, ICAM5, MMP25, ADGRF5, FBLN1, STAB1, COL27A1, PCDHA1, DSG4, PCDH7, TSPAN16, ITGB2, ITGA2B, NCAM2, LRFN3, DOCK1, CPB1, COL19A1, TSPAN10, CPXM1, COL7A1, THBS1, CHI3L2, HSPG2, ADGRA1, CDH23, ALCAM, CLEC14A, MUC2, MUC16, CDH18, COLEC11, IGSF10, PXN, ARSA, LAMC3, DAG1, TLN2, SMOC1, SULF2, LAMA5, THBS2, ADAMTS5, ITGA3, COL1A2, ADAMTS12, FREM1, PCDH10, CD83, GPRC5B, ITGAV, PCDH15, ADAMTS14, ADAM8, LAMB1, CDH15, CPED1, MUC4, CDON, ADAMTS16, NRXN3, ADAMTS19, MUC1, PCDH11X, DOCK3, LAMA2, MADCAM1, COL8A2, LAMA1, CLEC19A, IGSF5, TINAGL1, MMP7, COL20A1, DSCAML1, COL11A1, ITGB6, ADAM9, PCDH9, MUC19, CD2AP, CDH20, CELSR3, HS2ST1, COL1A1, TINAG, CDH16, CRTAC1, DOCK7, CDH8, BCAM, ADAMTS17, MUC7, XPNPEP2, COL28A1, COL17A1, ADAM22, TLN1, CNTN2, IGFN1, PLAUR, SIGLEC1, CNTN1, TGM6, ADAM12
Column: 41408_2021_442_MOESM5_ESM.xlsx-Genemapping_adhesion-Unnamed_1; 41408_2021_442_MOESM5_ESM.xlsx-Genemapping_adhesion-Unnamed_186
Caption: the above-mentioned categories, according to their mutation profile (Fig. 1A, B and Supplementary Table **S5 A**)  Table S4 A-C

Genes (142): CLEC19A, EGFLAM, COL11A1, TSPAN10, CLDN17, COL17A1, CNTN6, FREM1, IGSF10, ICAM4, COL27A1, CLP1, DOCK1, TLN1, COL4A6, ADAM9, LAMA1, CDH15, TNXB, HSPG2, FBLN1, COL6A6, SULF2, CELSR2, ADAM32, COL15A1, ADGRF5, DAG1, NID2, THBS1, COL20A1, CDH23, LAMB1, ITGA5, CHI3L2, PCDH7, GPR78, CELSR3, PCDH9, CD2AP, EGFL7, SLC3A2, XPNPEP2, COL18A1, DOCK10, CRTAC1, DSG4, IGFN1, MUC16, LAMA5, PCDHA1, HS2ST1, ARSA, ITGB8, COL1A2, MADCAM1, SMOC1, MUC2, COL1A1, PCDH10, CNTN2, CDH8, ADAM8, DOCK7, COL19A1, ALCAM, ITGB5, CPED1, CDH18, CPB1, ADAMTS3, COL8A2, NRXN3, NCAN, MMP7, CDH20, CDH22, CDH16, CDH6, IGSF5, GPRC5B, MUC22, DOCK3, ITGAM, MUC1, ADAMTS19, THBS2, CYTH1, ADAM12, MUC7, TLN2, COLEC10, LAMC3, COL6A3, CD96, STAB1, DSCAML1, ITGB6, PCDH11X, ADAMTS16, ITGA2B, ITGB2, ADAMTS13, CPXM1, COLEC11, TSPAN16, CD83, MUC21, ICAM5, PXN, ITGA3, CDON, PCDH18, MUC19, CNTN1, NCAM2, ADAMTS5, SIGLEC1, PCDH15, ADGRA1, TGM6, MUC4, LRFN3, LAMA4, PCDH8, TINAG, CLEC14A, ADAMTS17, ITGAV, COL25A1, COL28A1, COL7A1, MMP25, TINAGL1, ADAM22, LAMA2, ADAMTS12, AGRN, ADAMTS14, ESAM, CSPG4, PLAUR
Column: 41408_2021_442_MOESM5_ESM.xlsx-Genemapping_adhesion-Unnamed_2
Caption: the above-mentioned categories, according to their mutation profile (Fig. 1A, B and Supplementary Table **S5 A**)  Table S4 A-C

Genes (34): PCDH11X, COL18A1, TGM6, MMP7, SLC3A2, ADAM9, NCAN, ADAMTS13, CDH22, ADGRA1, AGRN, NRXN3, LAMA2, COL8A2, CPED1, ITGA5, TINAGL1, CPXM1, TSPAN16, CELSR2, ICAM5, FREM1, COL11A1, ITGA3, ICAM4, CLEC14A, LAMA1, ADGRF5, COL17A1, CELSR3, ITGA2B, CYTH1, MUC21, HSPG2
Column: 41408_2021_442_MOESM5_ESM.xlsx-Genemapping_adhesion-Unnamed_5
Caption: the above-mentioned categories, according to their mutation profile (Fig. 1A, B and Supplementary Table **S5 A**)  Table S4 A-C

Genes (16): MTOR, AKAP1, MLC1, PDK1, SOAT1, CDC42, PTK2, SRC, SHC1, AKT1, ARHGAP1, IARS1, PRRT2, MAP2K7, PXN, ZHX2
Column: 41408_2021_442_MOESM5_ESM.xlsx-Genemapping_effector-Table_S4_C_Effectors_in_blue_affected_by_a_mutation_following_the_analysis_with_the_Phyton-Script_Genemapping_and_literature_search
Caption: the above-mentioned categories, according to their mutation profile (Fig. 1A, B and Supplementary Table **S5 A**)  Table S4 A-C

Genes (75): PIK3CA, RIN2, JAK2, PLAAT1, ARHGAP22, PAK1IP1, RASL12, MAPK4, NISCH, CASP8, MAP3K9, RAB25, MLC1, RHOH, MARCKS, SYNGAP1, RASSF10, RHOT2, CARD11, RAB11A, LYN, AKAP4, STAT5A, KRAS, CASP4, PIK3C2A, SMG1, GRK1, PRKCH, ARHGAP5, PAK3, MAP3K4, RASAL2, RHOA, TLN1, JAK3, BRAF, FOXO3, RASA2, GRK2, MAP2K1, MAPK1IP1L, RHOJ, JAKMIP1, PRKAR1A, RRAGD, CARD6, PTK2B, SPHKAP, RAB20, SHC1, MAPK8, MAP3K12, RAPGEF3, SRCIN1, CFLAR, ARAP3, MAPKAP1, MAPKBP1, CDC42BPG, DLC1, MKNK2, IRS1, PRKAA2, PTK2, NRAS, RASAL3, RAPGEF4, STAT3, ROCK2, CARD10, TLN2, PXN, PDK1, RAB10
Column: 41408_2021_442_MOESM5_ESM.xlsx-Genemapping_effector-Unnamed_1; 41408_2021_442_MOESM5_ESM.xlsx-Genemapping_effector-Unnamed_186
Caption: the above-mentioned categories, according to their mutation profile (Fig. 1A, B and Supplementary Table **S5 A**)  Table S4 A-C

Genes (74): MAP2K1, BRAF, TLN2, PRKCH, PTK2B, SMG1, RHOH, RAPGEF4, MARCKS, SPHKAP, CASP4, PIK3CA, IRS1, RHOJ, FOXO3, LYN, ARHGAP22, RAPGEF3, RHOA, CARD6, RASAL3, PRKAR1A, CARD10, ROCK2, PRKAA2, GRK1, MKNK2, RIN2, STAT5A, CDC42BPG, MAP3K9, CFLAR, MLC1, MAPK8, PXN, RAB20, MAP3K4, RASA2, PAK3, RAB25, JAK3, AKAP4, MAPK4, SRCIN1, JAK2, RAB11A, CASP8, GRK2, DLC1, RAB10, KRAS, MAPKAP1, RASSF10, TLN1, RASL12, RHOT2, RASAL2, MAPK1IP1L, NRAS, SYNGAP1, SHC1, STAT3, MAP3K12, MAPKBP1, PLAAT1, JAKMIP1, CARD11, ARHGAP5, PIK3C2A, PAK1IP1, ARAP3, PTK2, RRAGD, NISCH
Column: 41408_2021_442_MOESM5_ESM.xlsx-Genemapping_effector-Unnamed_2
Caption: the above-mentioned categories, according to their mutation profile (Fig. 1A, B and Supplementary Table **S5 A**)  Table S4 A-C

Genes (18): CFLAR, MAP3K4, GRK1, ARAP3, MAP3K12, MAP2K1, PRKCH, RHOH, ARHGAP5, KRAS, SHC1, GRK2, PRKAA2, PTK2B, MAPK1IP1L, MAPK4, MAP3K9, MAPK8
Column: 41408_2021_442_MOESM5_ESM.xlsx-Genemapping_effector-Unnamed_5
Caption: the above-mentioned categories, according to their mutation profile (Fig. 1A, B and Supplementary Table **S5 A**)  Table S4 A-C

Genes (193): PIK3CA, CDC42BPG, NTRK3, CLDN17, KIRREL2, ITGA11, CSPG4, RELT, CRTAC1, USP43, ARAP3, NRK, CARD11, NCAM2, ATRX, ADAMTS14, APC, CLEC14A, DSC1, STAT3, BABAM1, FCER2, SHCBP1L, LAMB2, LAMB1, SMARCC1, TP53I13, TRAF7, TP53, PLAAT1, PCDH8, AXL, TP53INP1, ADGRF3, PRKCH, TLN1, NRAS, LAMC3, LAMA5, MAP3K4, ITGAM, RHOA, RIN2, CNTN2, JAKMIP1, CNTN1, PCDH18, MAPK1IP1L, COL11A1, INSR, TRAF6, DSCAML1, CFLAR, BRAF, DAG1, COL8A2, MCM4, ICAM4, SIGLEC1, COL16A1, ACVR1C, MSH3, CD101, ADGRA1, CNTN6, SMARCA2, SMARCA4, KRAS, MAP3K9, TRAF3, FLT4, CLEC19A, PTK2B, SULF2, LAMA1, TP73, TTBK1, ERBB2, RNF216, RRAGD, CDC42EP1, MUC2, ATM, MED13, RAB11A, SPHKAP, THBS2, TNFRSF11A, TDG, MMP25, ITGB2, LRFN3, HSPG2, CDH6, CLP1, LAMA2, SYNGAP1, PRKAA2, ALCAM, RASAL3, CARD6, ERN1, ITGA2B, COL1A1, CASP4, APC2, PIK3C2A, CYTH1, CASP8AP2, POLE, FANCA, TNFRSF17, LTB, NISCH, MUC7, FGFR3, PCDH9, CARD10, PCDH11X, EP300, PODXL2, CASP8, MAP3K19, SETD2, CDH13, TRAF3IP3, XIAP, PCDH10, SMG1, FGFR1, EPHA3, MUSK, CDH16, ROS1, TLN2, NFKB2, COCH, ITGB8, COLEC10, CLEC16A, COL5A1, PXN, NRXN3, MAP3K14, ESPL1, NTRK1, SRCIN1, EPHB1, STAB1, RAPGEF3, ITGA3, COL6A3, PTK2, TRAF4, STAT5A, PCDH15, COL6A6, LAMA4, FERMT3, CDH20, TNIK, TEK, ICAM5, SLC3A2, NECTIN2, MAPKAP1, MED12, MADCAM1, FOXO3, CELSR2, EPHB4, THBS1, CD83, MAP2K1, CDH18, FGFR4, TNFSF11, PARP10, ADAMTS16, DLC1, ARHGAP5, CHI3L2, HAX1, AGRN, RAB10, PARP14, ERCC3, BMPR2, ITGAV, RHOJ, MUC16, COL17A1, TENM2
Column: 41408_2021_442_MOESM4_ESM.xlsx-Tabelle1-Table_S3_Validation_of_selected_mutations_by_Sanger_Sequencing_RTK_receptor_tyrosin_kinase
Caption: were affected by SNVs in RTKs, adhesion molecules and RTK effectors, respectively (Supplementary Table **S4 A–C**)  Table S3

Paper: PMC7933144
